Gene lists read by software from the paper's tables and supplementary files (Rummagene). Names were converted to human gene symbols, whatever the organism studied; row order is not kept.

Genes (19): BBS9, C12orf57, C2, C3, C4A, C5, C6, C7, C9, CD82, CKLF, MIEN1, NUCLEOLIN, PLAC8, POLR3F, POLR3G, POLR3H, SUPT20H, TBL1XR1
Column: DataSheet1.docx-1-Patient_ID

Paper: PMC13777630
